Gene lists read by software from the paper's tables and supplementary files (Rummagene). Names were converted to human gene symbols, whatever the organism studied; row order is not kept.

Genes (8): CTNNB1 FZD4 DKK1 MRC2 NOTCH1 KLF12 SFRP1 YAP1
Column: 13008_2023_Article_86.nxml--Key_molecule
Caption: the ncRNA/Wnt axis, and the corresponding clinical features, function, and mechanisms of action (Table **2**)  Role and mechanism of ncRNA/Wnt in osteoporosisMRC2DKK1–NOTCH1GSK3βSox2、Klf4miR-199b-5p、GSK-3βE2YAP1FZD4Lrp5/6SFRP1KLF12CTNNB1

Paper: PMC9990358
